Source: Rummagene, which extracts columns of genes from supplementary tables. Genes are given as human symbols even where the study used another organism, and not in the table's order.

Genes (92): CDC16 BZW2 EXOC1 COPA EXOC4 CCNL1 DCAF1 HADHA ANKRD17 BRAT1 HSD17B4 RIF1 SSRP1 WDR5 TUBA1C CSE1L CLASP1 CDC27 LRRC59 ANAPC7 GEMIN4 ANAPC1 MED1 BRD2 CDC23 PRSS56 PDS5A EXOC3 EXOC2 PRKDC RRBP1 HTATSF1 ESYT2 EXOC5 ANAPC2 CCNL2 ZBTB7A ANP32E BZW1 ECPAS ATP2A2 FANCD2 MLLT1 ANAPC4 SUPT16H MTDH NOM1 SETX SQSTM1 TNPO1 MTOR WDR43 DDB1 GCN1 CWC22 TUBA1B NCAPD3 COPG2 ANAPC5 NAP1L1 DDX46 EXOC6 NOP9 GLG1 UTP20 KPNB1 IPO7 EIF2B4 TAF6 PPM1G XPO1 ECD ANP32B NIPBL PFKP TUBB4B NCAPD2 SURF4 EXOC7 NOC2L SAP30BP MSH6 TUBGCP4 EXOC6B PFKM SEC61A1 RRP1 TUBB LTN1 DDX20 TUBB6 FANCI
Column: 41598_2019_50817_MOESM4_ESM.xlsx-H3K9myr_vs_H3K9unmod-Unnamed_2
Caption: these proteins showing myristoyl/unmodified enrichment ratios of greater than 10-fold (Fig. 1c,d, Supplementary Table **S3**)  Supplementary Table S3

Genes (80): UTP20 PRKDC XPO7 GEMIN4 KIF14 TUBB8 BTAF1 GBF1 DDX20 NCAPD3 SNRPD3 XPOT XRCC5 TELO2 TNPO1 TNPO2 TUBA1C SNRPD2 TUBA1B SURF4 TUBB TUBB4B NOP9 HSPA1A ALDH3A2 CDC27 MLST8 NUP85 NUP160 COG5 SMARCA4 XPO4 TUBB6 IPO8 CSE1L NUP188 TTI1 MDN1 DYNC1I2 COG2 SMN1 FANCD2 GCN1 XPO1 NOM1 KPNB1 MTOR RRP12 RCN2 ANAPC7 LTN1 VAC14 DYNC1H1 RICTOR SETX NUP98 FANCI NUP153 INTS1 HEATR1 NF1 AHCTF1 PPFIBP1 RIF1 ZBTB7A NUP133 IPO7 COG4 RRP1 BRAT1 ATRIP ARFGEF2 SNRNP70 ATP2A2 ATR IPO4 CIP2A DNAAF5 GEMIN2 TTI2
Column: 41598_2019_50817_MOESM4_ESM.xlsx-H3K27myr_vs_H3K27unmod-Unnamed_2
Caption: these proteins showing myristoyl/unmodified enrichment ratios of greater than 10-fold (Fig. 1c,d, Supplementary Table **S3**)  Supplementary Table S3

Genes (518): MCU CTNNAL1 RAD21 PM20D2 WDR18 COPE MCM6 GTPBP3 SLC39A10 P3H1 PEX11A MPI LMNA TIMMDC1 PHKG2 TIMM44 CLASP2 CNOT10 TUBGCP3 ETFA SEC24C FA2H MED20 RANBP6 SLC1A5 TMCO6 BYSL GANAB PPP1CC LMNB2 TRIM56 UFL1 SDAD1 CDK2 BUB3 HK2 COPS2 PI4KA RAB5B COG3 MAGED2 DDX5 TOR1AIP1 TAF6 TRIP12 ITPR3 GET4 TOMM70 TSN PCNA SARAF NAPRT EGFR TMEM41A MYO1B VAPB SLC25A35 METTL15 ABCC1 PGRMC1 KARS1 HAX1 CUL3 SYNGR2 SH3GLB2 NUBP2 EIF3M EEF2 RAB3GAP2 CNP PIGT GPAT3 GART GBF1 NF1 CDS2 CCNB2 CD44 MTG2 SLC27A4 DAG1 MCM4 STX16 COQ8A ST6GALNAC4 LYN TOR4A CYFIP1 ADAM9 COPS7A OCLN HAUS7 SIN3A PPP2R1A BCKDK SLC25A11 EIF4G2 CTNNB1 HEATR6 PLSCR1 DNM2 ACOT9 P4HB EXOC4 ASCC2 EIF2B2 PANK4 NSF HDAC3 BASP1 COG1 PSMC6 DOHH AHNAK AP4B1 DIAPH1 AP5Z1 UCHL5 ABCF2 NPC1 IGF2R ANAPC2 ALDOA GLS EXOC3 CCT8 XAB2 TLN1 CYRIB RTN4 EHD4 CLCC1 MTARC1 STAT6 PACSIN3 RTRAF DHX9 VPS50 RAB24 CARS2 MTDH FANCE SCFD1 SEC13 ERAL1 MFSD12 SEL1L OGT ARMCX3 ARF4 AARS1 CANT1 STT3B QPCTL EIF4A3 HSD17B10 ACADSB RAB2B TNFAIP2 MFF EARS2 BIRC6 CKAP5 NAT10 AGPAT1 MROH1 ITGA5 NCEH1 SEC31A ARL8A PDCD6IP PTGES2 AIFM1 PC TFIP11 MYH10 ARFGEF2 XXYLT1 AURKA ABCB6 TRIM32 SEC63 SLC33A1 TSPAN6 HPS6 DCTN2 ATP2C1 AHSA1 MCM3 IPO13 CYP20A1 ASMTL PXDN PSMC3 PSAT1 SRPRA CHUK ZMPSTE24 CCDC51 MLH1 COPS5 RAB9A FLAD1 SEC22A GPAA1 HACD2 SMC1A DHRS3 CD81 AARS2 TARS1 SUPT6H HMOX2 APOOL SUN2 NLRX1 PGS1 PITPNB PDCD4 NAGLU AURKB GNPAT SETX RUSF1 TUBGCP2 LPCAT2 NOC3L PSME3 HS2ST1 VAT1 MYO1C RAD23B INTS7 PPP6R3 SPAG5 ABCB7 VPS11 SNX8 TBL3 DHRS7B SEC61A2 NUP210 SAMHD1 NUP133 TMX2 SSRP1 TMEM165 TONSL CTSA RPL4 ILK KTN1 DYM PSMD11 MTHFD1 FHIP1B RAB12 USP24 TM9SF3 NUP88 NT5C3A UFSP2 TBC1D5 SKIC8 MACF1 PIGS VPS53 LYPLA1 KPNA3 SLC39A6 CPOX ANKFY1 PNPLA6 MRPS2 MLST8 FNDC3B DGAT1 PKP3 NDUFS1 MAP2K3 INTS8 ANXA7 HDAC2 C1QBP PAPOLA MFN2 LAMB2 SEC62 UNC13D TRIM33 COPS6 SCAF8 BAK1 MIEF1 STAT1 HNRNPH3 SAAL1 LDLR PRKAG1 PDHB OMA1 HK1 ACTN1 VAMP7 AGPAT5 ARL6IP1 LBR ADPGK CTBP1 TMEM161A RRP1B NOM1 LRRC8A MCUR1 DHODH PANK3 COMMD5 COX15 SLC25A40 VIRMA DERA SF3A3 WARS1 CYP1A1 TMEM201 RAB27A PIK3R4 CD59 TAPBP RRM2 MBLAC2 DHRS13 SMC3 LPGAT1 ABHD16A TKT GALNT6 ABCF3 SMG1 PUM3 CTR9 CCAR2 TOR1AIP2 TBL1XR1 AFG3L2 HEXA LAMA5 NNMT MOSPD2 PPP2R5A PRPF19 FARSB PEX13 ULBP3 TM9SF4 MAN2A1 WAPL ATP6V1A COX18 ELP1 LAMB3 XRCC6 GTF2H4 ACTL6A CAD YIPF3 UNC45A ABCB10 DDX20 QSOX2 IKBKB YARS2 FLNA L2HGDH ILF3 PSMC5 LMF2 L1CAM USP38 CEBPZ INTS4 PSMD5 SMARCA4 EPHX1 TTK ACTR10 NUDC ELOVL1 FUBP1 ENG ACTN4 RRBP1 MCAM HPS5 SEPTIN9 KPNA1 DNAJC11 PON2 RAB20 ABCG2 TCP1 SLC38A1 TAMM41 ST7 REEP4 SART3 GGPS1 EPHX4 GNA13 TMEM209 DNAJA2 PRORP EXOC7 ACLY QRICH1 HNRNPA1 PDSS1 DNAJB2 TIMM29 RNF123 CTNND1 SF3A1 ARFGEF1 CSTF2 LETMD1 LMNB1 DAGLB PDCD6 DLAT TBK1 PI4K2A NCKIPSD DNAJA1 UTP6 GAPVD1 RMND5A CUL4A TARS2 FHIP2B POLD1 HEXB CIAO1 YBX1 ALG1 ITPRIP MTA2 YES1 SLC25A46 NR3C1 PLIN3 MAPK1 VARS2 NDUFS3 GFPT1 BCS1L ABHD17C SMCHD1 PDHA1 HAUS6 DCTN1 STK11IP PSME4 COPS4 DDX46 EMD MRPS27 MARCHF5 ADCK5 GCDH IGBP1 PCID2 BCL2L12 UBE4A FKBP8 MYO19 TANGO6 NFS1 NAGK STXBP3 MET PLOD1 ATP13A1 LPCAT1 SPTBN2 CLUH AKAP1 HAT1 PPP6R1 MCM7 ADSL HGH1 HMOX1 DNM1L LSS PSMD6 LPCAT4 ABHD6 USP10 ABCF1 SCRIB CCDC47 AAR2 NAA25 EIF4G1 VPS51 LONP1 ABCE1 PSAP SLC25A17 GTF3C3 MTREX NUP62 ATAD3B BRCC3 CKAP4 SMARCA5 KNTC1 SLC25A28
Column: 41598_2019_50817_MOESM4_ESM.xlsx-C10_vs_C2-Unnamed_2
Caption: these proteins showing myristoyl/unmodified enrichment ratios of greater than 10-fold (Fig. 1c,d, Supplementary Table **S3**)  Supplementary Table S3

Genes (479): ST6GALNAC4 CKAP5 HEATR6 PPP6R3 PSME2 STAT6 USP34 FKBP8 MAP2K3 DNM1L ATP6V1A NDUFV1 SCFD1 PSMC2 RHOF ADPGK DDX46 FASTKD3 FAM120A HTT GPAT3 USP38 CLASP1 KLC1 UNC13D CIAO1 ACTR10 CSTF3 USP24 L1CAM STRAP HPDL MRPS27 ACOT9 HDHD5 RTN4 OGT DSG2 RIC8A CDAN1 CLASP2 BAK1 AIMP2 TUBGCP3 PSMC6 ABHD16A SULT1A3 ADCK5 DAGLB NUP210 GALNT6 VIRMA RNH1 HUWE1 DNM2 ARMC9 CDK2 NUP58 COMMD3 SNX9 TARBP1 ESPL1 INTS7 SLC25A40 RUSF1 LRRC47 GALNT1 CD151 KPNA3 PTPRF COPS4 GTF3C3 TMEM41B VAPB PDCD11 PRCP NFS1 RNF123 TBL1XR1 PIGS PTRH2 CTNNAL1 MRPL38 HAX1 IPO13 PNPLA2 NSF LGALS3BP FANCA CALU NCAPD3 STT3A FADS3 GGPS1 HEXA FNBP1L ABCE1 PPP4R3A XXYLT1 EIF2B1 OGG1 NAA25 SEC63 ITPRIP REEP5 DHODH STAG1 BIRC6 MYH10 RANBP6 ERCC2 PSMD3 DNAJA1 TRIM28 SPTLC2 CUL4B VPS50 NUP88 AKAP1 TAPBP PSMD6 COPG2 WDR43 HK1 STAT1 MPZL1 ATP6V0D1 FASTKD2 SFXN4 MBLAC2 FANCE SUPT6H CLUH FOCAD PEDS1 MANF RRM2 F8A1 NDUFS1 SLC5A6 HEATR5A TK1 TRIM56 SPTLC1 ILK ACADSB TAP2 PI4KA PEX13 TARDBP SAAL1 VPS28 TRIM13 CYP1B1 ABCF1 FLOT2 PEX12 MROH1 TM9SF3 CCND3 ROGDI PMF1 KPNA1 TRIM24 MFSD12 SCCPDH ERGIC3 MCM3 CYRIB ARFGEF1 SCFD2 SNX8 DYNC1I2 ATAD3B PITPNB MAPK3 ESYT2 NAGLU SLC39A10 MAVS RHEB PPP6R1 RXRB NPEPPS TMEM209 HLTF DCTN2 LSS KARS1 MAP2K2 DDX1 INTS2 TONSL TSPAN6 PPP6C PSMC5 NVL DDX20 KIF14 HPS5 FIBP HAUS7 GNA13 CCDC127 PRPF38B ARFIP1 TIMELESS MTG2 RAB13 EIF4G1 NUP54 STT3B PAXBP1 SEPTIN9 NAT10 MUL1 PDXDC1 BAIAP2 AQR TNFAIP2 HIP1R SRP68 PRPF8 OXSR1 TMEM201 SF3A1 TFIP11 COPE LMNB2 VEZT TOR4A ABHD12 PFKM ECHDC1 UBE4B ABHD3 VAT1 AGPAT5 SPTBN2 RAB43 ANXA6 PRIM1 PRKAG1 VPS45 SMC3 CDC73 MFN2 OMA1 NUP188 RPAP1 CTNND1 QRICH1 LAMA5 HPS6 LETMD1 HS2ST1 AP5Z1 CHUK PRPF6 CNP PML NAGK ALDH18A1 CIB1 HES1 TRRAP MRPS7 UQCRC1 AAR2 ATM PKP3 LYN RPS6KA1 SMCHD1 MCU SUN2 POLD1 PSMC4 SEL1L FIRRM FARSB MAGED2 FARSA ABCF3 UBR4 SEC62 RAB3GAP2 MLST8 PYCR2 CELF1 NOC3L EGFR YME1L1 HK2 ANXA11 MTREX CCNK ALG3 AASDHPPT FLVCR1 RALA VARS2 MPI PAPOLA RMDN3 MTARC1 HAUS1 NSDHL EMD MED15 CDC23 MET ECI2 CCDC47 EXOC1 RRBP1 PLSCR1 MCM7 CCDC90B NOP2 OGFR SLC39A6 TAMM41 ANKLE2 MRPS2 GLG1 XAB2 STX5 TESC AIFM1 GLS UTRN INTS4 TMEM41A MCAM LRRC8A PIK3R4 SNRNP200 UNC45A MSH6 ERLIN2 NUBP2 PSME4 DST FAF2 GART BCKDHB PEX11A AHSA1 ABHD6 ANKFY1 SLC29A1 TM9SF2 WARS2 FUBP3 FHIP1B NAP1L1 SLC25A28 API5 VPS53 PDS5B CYP20A1 RINT1 ALG1 DYNC1LI2 COX15 PDSS1 SQLE RAB24 CLCC1 PPP2R5D PLOD1 BCAM FHIP2B TIMM44 MTHFD1L ATRIP BCKDK PDCD6IP SEC61A2 TSC2 SEC31A ZMPSTE24 PCID2 LMNB1 LTA4H EXOC3 PFKL ICAM1 RAD21 TOR1AIP1 HAT1 ACSL1 ABCB6 ITPR3 CYFIP1 QSOX2 SGPL1 CTR9 SH3GLB2 SUN1 ABCG2 DHRS13 LMF2 WLS PIGT CNOT11 SLC25A29 DGAT1 SLC25A17 CYP2S1 ITGB1 SCAF4 DLAT NOM1 CCNB1 YES1 UCHL5 TAF6 SYNE2 TMED1 RAD51D PUM3 PDHA1 EIF4A3 SLC33A1 SRPRA RAB2B FLOT1 SLC7A2 PPOX ZSWIM8 ENG HAUS4 IGSF8 ATP2C1 TBK1 SEC16A HEATR5B SLC16A1 TBC1D20 SEC24C NUP62 CAD PANK2 TBC1D5 PRIM2 TRMT10C THADA SMC2 HDAC2 GPN1 RELCH HAUS2 BTAF1 NOMO1 EARS2 IGF2R NAPRT TSLIG3A LAMB3 SPAG5 UTP6 CUL3 NTMT1 GET4 FPGS P4HA1 VWA8 AIRIM AURKA TIMMDC1 INTS8 ZFC3H1 EXOC7 AGPAT1 SCRIB STX4 SIN3A
Column: 41598_2019_50817_MOESM4_ESM.xlsx-C14_vs_C2-Unnamed_2
Caption: these proteins showing myristoyl/unmodified enrichment ratios of greater than 10-fold (Fig. 1c,d, Supplementary Table **S3**)  Supplementary Table S3

Paper: PMC6775327
